Paper: PMC12064056
Source: Rummagene, which extracts columns of genes from supplementary tables. Genes are given as human symbols even where the study used another organism, and not in the table's order.

Column: KEPI_20_2498857.nxml-Table_2-Gene_Closest_gene; KEPI_A_2498857_SM3587.docx-3-Gene_Closest_gene
Genes (8): WNT5B ADHFE1 SEMA7A SEPTIN9 SOCS3 FKBP5 AHRR PRSS23

Column: KEPI_A_2498857_SM3587.docx-4-Unnamed_2
Genes (12): TXNIP SLC43A1 SLC7A11 SOCS3 MYO5C WNT5B RNF145 ZFHX3 SREBF1 CPT1A ABCG1 PHGDH

Column: KEPI_A_2498857_SM3587.docx-6-Gene_annotated_to_SNP
Genes (10): SEMA7A AHRR PRSS23 CACNA2D4 FKBP5 ME3 ADHFE1 ALPG ECEL1 WNT5B

Column: KEPI_A_2498857_SM3587.docx-6-Closest_Gene_annotated_to_CpG
Genes (6): PRSS23 ADHFE1 SEMA7A FKBP5 AHRR WNT5B

Column: KEPI_A_2498857_SM3587.docx-7-Closest_Gene_annotated_to_CpG
Genes (6): WNT5B AHRR SEPTIN9 ADHFE1 PRSS23 FKBP5

Column: KEPI_A_2498857_SM3587.docx-7-Gene_annotated_to_SNP
Genes (12): SLC9A3 FKBP5 WNT5B DIS3L2 SEPTIN9 ME3 ADHFE1 EXOC3 ADIPOR2 PRSS23 CPA6 JAM3

Column: KEPI_A_2498857_SM3587.docx-8-Gene_symbol
Genes (7): SOCS3 ADHFE1 FKBP5 PRSS23 SEMA7A SEPTIN9 WNT5B
